Paper: PMC5702245
Gene lists read by software from the paper's tables and supplementary files (Rummagene). Names were converted to human gene symbols, whatever the organism studied; row order is not kept.

Column: 12918_2017_500_MOESM6_ESM.xlsx-Reactions_Fluxes-Unnamed_24; 12918_2017_500_MOESM1_ESM.xlsx-Reactions_Fluxes-Unnamed_25; 12918_2017_500_MOESM7_ESM.xlsx-Reactions_Fluxes-Unnamed_29; 12918_2017_500_MOESM5_ESM.xlsx-Reactions_Fluxes-Unnamed_71
Caption: upon deletion of fumarate hydratase compared to the default model (Fig. 2, Additional file **6**)  Flux distributions from MitoCore and Recon 2.2 models when simulating fumarase deficiency and maximum ATP production. (XLSX 444 kb)
Genes (178): AADAT AASS ABAT ACAA2 ACADS ACAT1 ACLY ACMSD ACO1 ACO2 ACOT12 ACOT2 ACSS1 ACSS2 ACSS3 ADK ADSL AFMID AGMAT AGPAT5 AK1 AKR1A1 ALAD ALAS1 ALDH18A1 ALDH1L1 ALDH1L2 ALDH4A1 ALDH5A1 ALDH6A1 ALDH7A1 AMDHD1 AMPD1 AMT ANPEP AOC1 ARG1 ARG2 ASL ASNS ASPG ASS1 AUH AZIN2 BCAT2 BDH1 BLVRA BLVRB CBS CDO1 CKMT2 CMPK2 CPOX CPS1 CPT1B CPT2 CRLS1 CS CTH DHFR DHFR2 DLD ECHDC1 ECHS1 FAH FASN FECH FH FTCD G6PC1 G6PD GAD2 GADL1 GAPDH GCAT GCDH GCLC GK GLDC GLO1 GLUD1 GLUL GOT1 GOT2 GPAT2 GPD2 GPI GPT GPT2 GPX1 GPX2 GSR GSS GSTZ1 HAAO HADH HAGH HAL HGD HIBCH HMBS HMGCL HMGCS2 HPD IDH1 IDH2 IL4I1 IVD KMO KYNU LDHB LDHD MAOB MAT2A MCEE MDH1 MDH2 ME1 ME2 ME3 MECR MMUT MPST MTHFD1 MTHFD1L MTHFD2L NME4 NNT NOS2 OAT ODC1 OTC OXCT1 PAH PC PCK1 PCK2 PFKM PGD PGK1 PGLS PGS1 PHGDH PIPOX PKM PLD3 PPA1 PPA2 PPOX PRODH PSAT1 PSPH PTPMT1 PYCR1 QDPR RPEL1 RPIA SAT2 SHMT1 SHMT2 SLC25A10 SLC25A11 SLC25A15 SLC25A18 SLC25A20 SLC25A21 SLC25A29 SLC25A3 SLC25A42 SUCLA2 TALDO1 TAMM41 TKT TPI1 UCP2 UROC1 UROD UROS

Column: 12918_2017_500_MOESM6_ESM.xlsx-Reactions_Fluxes-Unnamed_25; 12918_2017_500_MOESM1_ESM.xlsx-Reactions_Fluxes-Unnamed_26; 12918_2017_500_MOESM7_ESM.xlsx-Reactions_Fluxes-Unnamed_30; 12918_2017_500_MOESM5_ESM.xlsx-Reactions_Fluxes-Unnamed_72
Genes (178): AADAT AASS ABAT ACAA2 ACADS ACAT1 ACLY ACMSD ACO1 ACO2 ACOT12 ACOT2 ACSS1 ACSS2 ACSS3 ADK ADSL AFMID AGMAT AGPAT5 AK1 AKR1A1 ALAD ALAS1 ALDH18A1 ALDH1L1 ALDH1L2 ALDH4A1 ALDH5A1 ALDH6A1 ALDH7A1 AMDHD1 AMPD1 AMT ANPEP AOC1 ARG1 ARG2 ASL ASNS ASPG ASS1 AUH AZIN2 BCAT2 BDH1 BLVRA BLVRB CBS CDO1 CKMT2 CMPK2 CPOX CPS1 CPT1B CPT2 CRLS1 CS CTH DHFR DHFR2 DLD ECHDC1 ECHS1 FAH FASN FECH FH FTCD G6PC1 G6PD GAD2 GADL1 GAPDH GCAT GCDH GCLC GK GLDC GLO1 GLUD1 GLUL GOT1 GOT2 GPAT2 GPD2 GPI GPT GPT2 GPX1 GPX2 GSR GSS GSTZ1 HAAO HADH HAGH HAL HGD HIBCH HMBS HMGCL HMGCS2 HPD IDH1 IDH2 IL4I1 IVD KMO KYNU LDHB LDHD MAOB MAT2A MCEE MDH1 MDH2 ME1 ME2 ME3 MECR MMUT MPST MTHFD1 MTHFD1L MTHFD2L NME4 NNT NOS2 OAT ODC1 OTC OXCT1 PAH PC PCK1 PCK2 PFKM PGD PGK1 PGLS PGS1 PHGDH PIPOX PKM PLD3 PPA1 PPA2 PPOX PRODH PSAT1 PSPH PTPMT1 PYCR1 QDPR RPEL1 RPIA SAT2 SHMT1 SHMT2 SLC25A1 SLC25A10 SLC25A11 SLC25A15 SLC25A18 SLC25A20 SLC25A21 SLC25A29 SLC25A3 SLC25A42 SUCLA2 TALDO1 TAMM41 TKT TPI1 UROC1 UROD UROS

Column: 12918_2017_500_MOESM6_ESM.xlsx-Reactions_Fluxes-Unnamed_26; 12918_2017_500_MOESM1_ESM.xlsx-Reactions_Fluxes-Unnamed_27; 12918_2017_500_MOESM7_ESM.xlsx-Reactions_Fluxes-Unnamed_31; 12918_2017_500_MOESM5_ESM.xlsx-Reactions_Fluxes-Unnamed_73
Genes (178): AADAT AASS ABAT ACAA2 ACADS ACAT1 ACLY ACMSD ACO1 ACO2 ACOT12 ACOT2 ACSS1 ACSS2 ACSS3 ADK ADSL AFMID AGMAT AGPAT5 AK1 AKR1A1 ALAD ALAS1 ALDH18A1 ALDH1L1 ALDH1L2 ALDH4A1 ALDH5A1 ALDH6A1 ALDH7A1 AMDHD1 AMPD1 AMT ANPEP AOC1 ARG1 ARG2 ASL ASNS ASPG ASS1 AUH AZIN2 BCAT2 BDH1 BLVRA BLVRB CBS CDO1 CKMT2 CMPK2 CPOX CPS1 CPT1B CPT2 CRLS1 CS CTH DHFR DHFR2 DLD ECHDC1 ECHS1 FAH FASN FECH FH FTCD G6PC1 G6PD GAD2 GADL1 GAPDH GCAT GCDH GCLC GK GLDC GLO1 GLUD1 GLUL GOT1 GOT2 GPAT2 GPD2 GPI GPT GPT2 GPX1 GPX2 GSR GSS GSTZ1 HAAO HADH HAGH HAL HGD HIBCH HMBS HMGCL HMGCS2 HPD IDH1 IDH2 IL4I1 IVD KMO KYNU LDHB LDHD MAOB MAT2A MCEE MDH1 MDH2 ME1 ME2 ME3 MECR MMUT MPST MTHFD1 MTHFD1L MTHFD2L NME4 NNT NOS2 OAT ODC1 OTC OXCT1 PAH PC PCK1 PCK2 PFKM PGD PGK1 PGLS PGS1 PHGDH PIPOX PKM PLD1 PPA1 PPA2 PPOX PRODH PSAT1 PSPH PTPMT1 PYCR1 QDPR RPEL1 RPIA SAT2 SHMT1 SHMT2 SLC25A1 SLC25A10 SLC25A11 SLC25A15 SLC25A18 SLC25A20 SLC25A21 SLC25A29 SLC25A3 SLC25A42 SUCLA2 TALDO1 TAMM41 TKT TPI1 UROC1 UROD UROS

Column: 12918_2017_500_MOESM3_ESM.xlsx-Reactions_Fluxes-Unnamed_18
Caption: possible. However, it was necessary to create 105 new reactions for MitoCore (Additional file **3**)  105 new or altered reactions in the MitoCore model that differ from those in the Virtual Metabolic Human database (and used by the Recon 2.2 model). (XLSX 82 kb)
Genes (29): ACLY ACOT2 AGPAT5 ALDH1L2 ALDH6A1 ALDH7A1 BLVRA CRLS1 GLO1 GPAT2 IL4I1 LDHD MAOB MECR MPST NNT PIPOX PPOX PRODH PTPMT1 SAT2 SLC25A10 SLC25A15 SLC25A18 SLC25A21 SLC25A29 SLC25A3 SLC25A42 UCP2

Column: 12918_2017_500_MOESM3_ESM.xlsx-Reactions_Fluxes-Unnamed_19; 12918_2017_500_MOESM3_ESM.xlsx-Reactions_Fluxes-Unnamed_20
Genes (29): ACLY ACOT2 AGPAT5 ALDH1L2 ALDH6A1 ALDH7A1 BLVRA CRLS1 GLO1 GPAT2 IL4I1 LDHD MAOB MECR MPST NNT PIPOX PPOX PRODH PTPMT1 SAT2 SLC25A1 SLC25A10 SLC25A15 SLC25A18 SLC25A21 SLC25A29 SLC25A3 SLC25A42
